Gene lists read by software from the paper's tables and supplementary files (Rummagene). Names were converted to human gene symbols, whatever the organism studied; row order is not kept.

Genes (8): C2, MT-ATP6, MT-ATP8, MT-ND1, MT-ND2, MT-ND3, MT-ND4, MT-ND5
Column: mv-v16-782.nxml--Locus
Caption: 3, and 29 nucleotide changes in 20 controls, of which 17.24% (5/29) were nonsynonymous (**Table 4**)  Mitochondrial DNA sequence changes in controlsND1ND2CO1CO2ATP8ATP6ND3ND4ND5CYB

Paper: PMC2862244
